Paper: PMC9007940
Source: Rummagene, which extracts columns of genes from supplementary tables. Genes are given as human symbols even where the study used another organism, and not in the table's order.

Column: 41598_2022_Article_10095.nxml--Gene_Symbol
Caption: of human primary PDGFRα-isolated OPCs, we determined that hOPCs expressed a diverse set of 1**2**  Human OPC-expressed Gαq-coupled receptors differentially regulated oscillatory intracellular calcium fluctuationsCHRM3CHRM1GRM5S1PR1F2RGPR17EDNRBP2RY1HTR2BF2RL1HRH1GPR18ADORA2BP2RY11
Genes (14): EDNRB, CHRM3, GRM5, GPR18, F2RL1, CHRM1, GPR17, ADORA2B, F2R, HRH1, P2RY1, P2RY11, S1PR1, HTR2B
